Source: Rummagene, which extracts columns of genes from supplementary tables. Genes are given as human symbols even where the study used another organism, and not in the table's order.

Genes (19): ABCA4, ARL6, CACNA1F, CEP290, CRB1, IMPG2, NR2E3, NRL, PDE6B, PRPF31, PRPH2, RDH12, RHO, RLBP1, RP1, RP2, RPE65, SPATA7, USH2A
Column: humu0033-0963.nxml--Gene
Caption: S4B. This classification method suggested disease-causing variants in 39 of the 100 investigated families (**Table 1**)  Diagnostic Results of 36 RP Patients with Validated Pathogenic VariantsABCA4IMPG2USH2ARP2PDE6BPRPH2RP1RPE65RHOSPATA7CEP290CACNA1FPRPF31NR2E3ARL6CRB1NRLRDH12RLBP1

Paper: PMC3490376
